Paper: PMC11622622
Gene lists read by software from the paper's tables and supplementary files (Rummagene). Names were converted to human gene symbols, whatever the organism studied; row order is not kept.

Column: KNCL_A_2431239_SM2841.docx-0-Gene_ID
Genes (11): ATP7A, H3C15, HGF, HSPA6, LINGO1, MUC12, MUC5AC, PALM2AKAP2, SEMA4A, SOCS1, TULP2
